Source: Rummagene, which extracts columns of genes from supplementary tables. Genes are given as human symbols even where the study used another organism, and not in the table's order.

Genes (10): CCS, CCT6B, DNAJC12, DNAJC17, DNAJC5B, DNAJC6, HSF4, HSPA6, HSPB6, HSPB8
Column: pone.0188467.s001.docx-0-Gene
Caption: gene expression was analysed as an endogenous control. Primer sequences are described in the **S1 Table**  Sequences of PCR primers used in this study.(DOCX)  Click here for additional data file

Paper: PMC5705118
